Source: Rummagene, which extracts columns of genes from supplementary tables. Genes are given as human symbols even where the study used another organism, and not in the table's order.

Genes (7): C2 C3 C4A C5 RUNX1 RUNX2 RUNX3
Column: BLOOD_BLD-2026-033125-mmc2.xlsx-S1-Table_S1_Clinical_characteristics_of_AML_and_non-AML_patients_related_to_Fig_2G

Paper: PMC13642964
